Paper: PMC3757399
Gene lists read by software from the paper's tables and supplementary files (Rummagene). Names were converted to human gene symbols, whatever the organism studied; row order is not kept.

Column: cancers-03-01957.nxml--Putative_marker
Caption: population enriched in colon stem cells through cell sorting, using different combinations of markers (**Table 1**)  Panel representing putative stemness markersCD34DCAMKL1EphB receptorsMsi-1Bmi-1CD24CD29CD44CD133CD166ESALgr-5ALDH1nuclear β-catenin
Genes (8): ALCAM, CD44, DCLK1, CD24, ITGB1, ALDH1A1, CD34, PROM1
